Paper: PMC9276041
Gene lists read by software from the paper's tables and supplementary files (Rummagene). Names were converted to human gene symbols, whatever the organism studied; row order is not kept.

Column: KBIE_13_2067291.nxml--Name
Caption: were employed for internal controls. The sequences of designed primer were clearly listed in **Table 1**  The primer sequences for RT-qPCR used in the studyOIP5-AS1OCNOPNRUNX2BMP2GAPDHmiR-92a-3pU6
Genes (5): BGLAP BMP2 GAPDH RUNX2 SPP1
